Gene lists read by software from the paper's tables and supplementary files (Rummagene). Names were converted to human gene symbols, whatever the organism studied; row order is not kept.

Genes (27): ADCK2, ATP5MJ, C21orf58, CAND1, CLIP2, CNEP1R1, CRTC2, EMILIN1, ERBIN, FAM111A, HMGB2, LTB4R, MAP3K2, MAPKAPK2, MGAT1, POLH, PRDM8, PSRC1, REST, RPL39, SLC16A7, SLC38A10, SUB1, TCF4, UFL1, VIM, ZYG11B
Column: elife-88322-fig3-data1.xlsx-Input_Genes-All_genes_with_amplitude_decreased_q_0_05

Genes (402): ABCE1, ABHD5, AKAP1, ALKBH2, AMD1, APEX2, API5, ARHGAP19, ARHGAP29, ARHGEF40, ARL6IP1, ARL6IP6, ASCC3, ASPM, ATAD2, ATAD5, ATP1B1, ATP5F1D, ATXN7L3, AURKA, BAP1, BASP1, BAX, BBS5, BEND3, BIRC5, BLOC1S2, BORA, BRCA1, BRI3BP, BRIP1, BUB1, C1GALT1, CABLES2, CAMKK1, CARNMT1, CAV2, CBX2, CBX6, CCNB1, CCNB2, CCNE2, CCNF, CDC25A, CDC25B, CDC25C, CDC45, CDC6, CDCA7, CDCA7L, CDH11, CDK12, CDK4, CDKN2D, CDKN3, CDT1, CEMIP2, CENPE, CENPF, CENPQ, CEP164, CFAP97, CHAF1A, CHAF1B, CHAMP1, CHEK1, CHRNA5, CIART, CISD1, CIT, CKAP5, CLSPN, CNTRL, CNTROB, COL7A1, CPSF6, CSTF2T, CUL1, DBF4B, DCK, DCLRE1B, DCTPP1, DDB2, DDX11, DDX24, DENND1B, DHX29, DLGAP5, DLX1, DNA2, DPF3, DSCC1, DSEL, DSN1, DTL, E2F1, E2F2, E2F7, E2F8, EED, EEF2KMT, EEIG2, EIF2B3, EIF3A, EIF5B, ERF, ESCO2, EXO1, EXOG, EXOSC9, F2R, FAAP100, FAM111A, FAM111B, FAM222A, FAN1, FARSB, FASTKD2, FBXO5, FEN1, FIGNL1, FRG1, FSCN1, FUS, FZD1, GART, GAS2L3, GINS1, GINS2, GMPS, GNL2, GNL3, GPD2, GTF2F2, GTF2H3, GTPBP2, H1-0, H1-10, HAUS1, HDHD5, HELLS, HMGB1, HMGB2, HMGN1, HMGN3, HMGXB3, HMOX2, HNRNPA1, HNRNPA2B1, HNRNPA3, HNRNPC, HNRNPDL, HNRNPF, HNRNPH1, HNRNPH3, HNRNPK, HNRNPL, HNRNPLL, HNRNPU, HNRNPUL2, HOMER1, HPF1, HSPA12A, IMPDH2, INTS7, IQGAP3, IRAK2, IRF2BP2, ITPRID2, JRK, JUN, KCNN2, KHDRBS1, KIAA1586, KIF14, KIF20A, KIF2C, KITLG, KLF2, LHFPL2, LIN54, LRPPRC, LRRC15, LRRC58, LUC7L2, MAP3K5, MAT2A, MB21D2, MCM10, MCM2, MCM3, MCM4, MCM5, MCM6, MCM7, MCMBP, MESD, MLLT11, MMP1, MMP16, MMS22L, MRI1, MRPL19, MRPL3, MRPS16, MSH2, MSH6, MTAP, MTDH, MXD3, MYBL1, MYO19, NAE1, NAF1, NAP1L1, NASP, NAT10, NBN, NCAPD2, NDUFAF4, NDUFB6, NECTIN3, NEDD4, NEK2, NES, NET1, NEURL1B, NOC3L, NOL6, NOL8, NOLC1, NPAT, NR3C1, NRF1, NRG1, NSMCE3, NUCLEOLIN, NUF2, NUP153, ODF2, OLFML2B, ORC1, OSBPL6, PAK1IP1, PALS1, PAQR4, PARP1, PASK, PAXIP1, PCNA, PCNT, PDGFC, PHF19, PIF1, PIGW, PILRB, PLIN3, PLK1, PM20D2, PMAIP1, PNRC2, POLD1, POLD3, POLE2, POLR3G, POLR3H, POLRMT, PPAT, PPIG, PRC1, PRIM1, PRIM2, PRKAA1, PRPF40A, PRPS2, PRRX1, PSME4, PSRC1, PTBP1, PTDSS1, PTGES2, PTP4A2, PTTG1, PUM3, PUS7, PYCR3, RAD18, RAD21, RAD54L, RALBP1, RANBP6, RASA3, RBBP8, RBBP9, RBL1, RBMX, RCC1L, RCN2, REPIN1, REX1BD, REXO5, RFC1, RFC3, RFC4, RFX8, RIOK2, RIOX2, RITA1, RMI1, RMI2, RNF138, RNF26, RPP40, RRP12, RRP15, RRP9, RSAD1, SAMD1, SCFD2, SDC1, SEPTIN8, SFXN1, SH3BP5L, SH3GL1, SHROOM1, SIPA1, SLBP, SLC16A1, SLC19A1, SLC25A12, SLC2A4RG, SLC4A8, SLC9A7, SLFN11, SMAP2, SMARCC1, SMNDC1, SNRNP200, SNRNP70, SNRPA, SNX4, SPHKAP, SPIN4, SRP72, SRSF10, STK25, SUGP2, SURF6, SVIP, TAF15, TARBP1, TASOR2, TBC1D9, TCF19, TEDC2, TEX2, TFB2M, TFDP1, TGS1, TIMM13, TIMM8A, TIPE1, TIPIN, TLK2, TLN2, TMA16, TMEM200B, TMEM201, TONSL, TOP2A, TOR3A, TRA2A, TRAF3, TRIM65, TROAP, TSEN2, TSPAN13, TTI1, TUBGCP5, TWNK, UCK2, UHRF1, UNG, URB1, URB2, USP37, UTP20, UTP4, WDHD1, WDR3, WDR33, WDR74, WDR76, XRCC2, YEATS4, ZFP36L2, ZFYVE16, ZMYND19, ZNF215, ZNF326, ZNF367, ZNF726
Column: elife-88322-fig3-data1.xlsx-Input_Genes-Genes_rhythmic_weighted_BIC_0_75_in_young_and_old_with_mesor_decreased_q_0_05

Genes (151): ACAT2, ACSL5, ADRA1B, AHNAK, ANKRD12, AP2A1, ATF4, ATP2A2, ATP2B1, ATP2B4, ATP8B3, BBX, BGN, BMAL1, C3, CARS1, CCNL2, CDIPT, CDKN1B, CEMIP, CLCN6, CLIP4, CPQ, CPT1B, CUX1, CYTH2, DHCR24, DHCR7, DNAH11, DNAJC3, EIF1, ELOVL5, EPHA4, FADS2, FADS3, FAM114A1, FAT1, FCHSD1, FDFT1, FDPS, FLRT2, FOXC1, FOXO3, FTH1, FTL, FYRD1, GAB2, GOLGA8B, GPR176, H2AC6, HECTD4, HEXB, HGSNAT, HMGCS1, HPS5, HSD17B7, IGFBP7, IMPA2, INHBB, INSIG1, INTS3, IQSEC1, ITGA10, KANK1, KLF11, KRTAP1-5, LATS2, LDLR, LHFPL6, LIMCH1, LRCH3, LRRC1, LSS, MAGI2, MAP1LC3B, MBNL2, MICAL1, MKNK1, MKRN1, MON1B, MVD, MVK, MYOF, NADSYN1, NEXN, NFIL3, NLGN1, NSDHL, NUDT18, OLR1, OXTR, PEPD, PER1, PGLS, PKD1, PPP1R12B, PPP1R3B, PRKCSH, PRKG1, PSMA5, PTCH1, PTGR3, PTPRM, PXDN, RAB23, RAPGEF1, RASAL2, RBM5, RDH10, RDH11, ROCK2, RTN2, SARS1, SBF2, SCAMP2, SCD, SEL1L3, SESN2, SH2B3, SH3PXD2A, SLC16A4, SLC30A1, SLC6A9, SLC9D1, SOX6, SPOP, SREBF2, SRGN, STING1, SUN1, TBC1D14, TCEAL3, TMEM123, TMEM50B, TNFSF18, TRMT9B, TRPM4, UBE2B, UBR4, USP25, USP53, UTRN, VAT1, VGLL3, VPS13A, WBP1L, WBP2, WWC3, ZBED1, ZDHHC7, ZNF426
Column: elife-88322-fig3-data1.xlsx-Input_Genes-Genes_rhythmic_weighted_BIC_0_75_in_young_and_old_with_mesor_increased_q_0_05

Genes (18): ACIN1, ATL3, BASP1, BCL2L1, CPQ, EIF3I, GATD1, GNL1, H1-10, HNRNPA1, POMK, PPP1R35, SKIL, SNX27, TAF15, TPM4, YBX3, ZFP36L2
Column: elife-88322-fig3-data1.xlsx-Input_Genes-Genes_rhythmic_weighted_BIC_0_75_in_young_and_old_with_phase_advanced_q_0_05

Genes (32): ANKRD12, AP2M1, ATP5F1D, BCAT1, C1orf122, CCDC14, CLIC4, CRY2, EEIG2, ESRRA, FLRT2, FOXC1, KCNK2, LRRC47, METRN, NAT14, NAV2, NCBP2AS2, NR1D1, NR1D2, PER3, RBM15B, RBM6, RCC1L, REXO5, SH3GL1, SPR, TCEAL9, TEF, TPGS1, UBE2B, ZNHIT2
Column: elife-88322-fig3-data1.xlsx-Input_Genes-Genes_rhythmic_weighted_BIC_0_75_in_young_and_old_with_phase_delayed_q_0_05

Genes (1167): AASDHPPT, AASS, ABCC1, ABCE1, ABHD2, ABHD5, ACACA, ACAP3, ACAT2, ACIN1, ACSL1, ACSL3, ACSL5, ACTR3B, ADAM19, ADAMTSL1, ADGRA3, ADGRG6, ADRA1B, AEBP1, AFDN, AHNAK, AKAP1, ALDH1B1, ALKBH2, ALPK1, AMD1, AMZ1, ANKRD12, ANKRD13A, ANKS3, ANO4, ANTXR2, ANXA5, AP2A1, AP2A2, AP2M1, APEX2, API5, APOLD1, ARHGAP18, ARHGAP19, ARHGAP21, ARHGAP29, ARHGAP39, ARHGEF11, ARHGEF28, ARHGEF40, ARL4C, ARL5A, ARL6IP1, ARL6IP6, ARPIN, ARSK, ASAP1, ASAP2, ASB13, ASCC3, ASNSD1, ASPM, ASXL1, ATAD2, ATAD5, ATF4, ATF7, ATF7IP, ATG16L2, ATL3, ATP13A3, ATP1B1, ATP2A2, ATP2B1, ATP2B4, ATP5F1D, ATP8B3, ATXN7L3, AURKA, AXL, BAG2, BAP1, BASP1, BAX, BBS5, BBX, BCAT1, BCL2L1, BEND3, BGN, BHLHE41, BIRC5, BLOC1S2, BLOC1S6, BLTP3B, BMAL1, BNIP3, BORA, BRCA1, BRD8, BRI3BP, BRIP1, BTF3L4, BTG1, BUB1, C1GALT1, C1orf122, C1orf216, C3, C5orf24, C6orf62, C9orf72, CAB39L, CABIN1, CABLES2, CABYR, CADPS2, CALCOCO2, CALHM5, CALM3, CALR, CAMK2D, CAMK2N1, CAMKK1, CAND1, CAPN7, CARD8, CARNMT1, CARS1, CASKIN2, CASP2, CAST, CAV1, CAV2, CAVIN2, CBS, CBX2, CBX6, CCDC14, CCN2, CCN3, CCNB1, CCNB2, CCNE2, CCNF, CCNL2, CD164, CD44, CD47, CD59, CDC25A, CDC25B, CDC25C, CDC42EP3, CDC45, CDC6, CDCA7, CDCA7L, CDH11, CDH24, CDIPT, CDK12, CDK19, CDK4, CDKN1A, CDKN1B, CDKN2B, CDKN2D, CDKN3, CDT1, CDYL2, CEMIP, CEMIP2, CENPE, CENPF, CENPQ, CEP164, CEP70, CERK, CFAP97, CGGBP1, CHAF1A, CHAF1B, CHAMP1, CHEK1, CHML, CHRNA5, CHST10, CIART, CISD1, CIT, CKAP5, CLCN2, CLCN6, CLIC4, CLIP4, CLK3, CLSPN, CMTM4, CNRIP1, CNTLN, CNTRL, CNTROB, COL7A1, COMMD10, COPA, CPEB2, CPED1, CPNE1, CPQ, CPS1, CPSF1, CPSF6, CPT1B, CRAT, CROT, CRY1, CRY2, CSNK2A2, CSTF2T, CTNNA1, CTSB, CUL1, CUX1, CYB5R2, CYTH2, DAB2IP, DBF4B, DBI, DBP, DCBLD1, DCK, DCLRE1B, DCTPP1, DDAH2, DDB2, DDN, DDX1, DDX11, DDX24, DDX5, DDX60L, DEAF1, DEGS1, DENND1B, DENND5A, DHCR24, DHCR7, DHX29, DICER1, DIP2B, DIPK2A, DIS3, DIS3L, DKK1, DLGAP5, DLX1, DMXL2, DNA2, DNAAF9, DNAH11, DNAJC3, DOCK7, DOLK, DPF3, DPYD, DRAM1, DSCC1, DSE, DSEL, DSN1, DTL, DZIP3, E2F1, E2F2, E2F7, E2F8, EARS2, ECE1, EDA2R, EEA1, EED, EEF2KMT, EEIG2, EGFR, EIF1, EIF2B3, EIF2S2, EIF3A, EIF3I, EIF5B, ELOVL5, ENAH, ENPP2, ENSA, EOGT, EPB41L2, EPHA4, ERF, ESCO2, ESRRA, ETS2, EVI2B, EWSR1, EXO1, EXOC6, EXOG, EXOSC5, EXOSC9, EXT1, F2R, F3, FAAP100, FADS2, FADS3, FAM111A, FAM111B, FAM114A1, FAM120C, FAM168B, FAM180A, FAM222A, FAM53C, FAM89A, FAN1, FARSB, FASN, FASTKD2, FAT1, FBXO34, FBXO5, FCHSD1, FDFT1, FDPS, FEN1, FERMT2, FGF2, FH, FIGNL1, FKBP14, FKBP1A, FLRT2, FMN2, FOXC1, FOXJ2, FOXO3, FOXRED2, FRG1, FRMD3, FRMD6, FSCN1, FST, FSTL1, FTH1, FTL, FUS, FXR1, FYRD1, FYTTD1, FZD1, FZR1, GAB2, GADD45A, GADD45B, GAPDH, GARS1, GART, GAS2L3, GAS6, GATD1, GBP3, GFOD2, GFUS, GGA2, GGA3, GINS1, GINS2, GJA3, GLS, GMCL1, GMPR, GMPS, GNL1, GNL2, GNL3, GOLGA8B, GON4L, GPC6, GPCPD1, GPD2, GPHN, GPR176, GPR85, GPSM2, GRB10, GREB1L, GSDMB, GSE1, GSR, GTF2F2, GTF2H3, GTF3C1, GTF3C4, GTPBP2, GUCD1, GUCY1A2, GYG1, H1-0, H1-10, H2AC6, HAPSTR1, HAUS1, HDHD5, HDIP1, HECTD4, HELLS, HERC4, HEXB, HGSNAT, HHEX, HMGB1, HMGB2, HMGCS1, HMGN1, HMGN3, HMGXB3, HMOX2, HNRNPA1, HNRNPA2B1, HNRNPA3, HNRNPC, HNRNPDL, HNRNPF, HNRNPH1, HNRNPH3, HNRNPK, HNRNPL, HNRNPLL, HNRNPU, HNRNPUL2, HOMER1, HP1BP3, HPF1, HPS5, HSD11B1, HSD17B7, HSP90B1, HSPA12A, HSPA5, HSPB8, ID1, IDE, IFFO2, IFITM1, IFITM3, IGF2BP2, IGF2BP3, IGFBP3, IGFBP7, IL7R, IMPA2, IMPDH2, INHBB, INSIG1, INSYN2B, INTS3, INTS5, INTS7, IQGAP3, IQSEC1, IRAK2, IREB2, IRF2BP2, ISOC1, ITGA10, ITGB5, ITPRID2, IVD, JADE2, JMJD4, JRK, JUN, JUNB, KANK1, KAT14, KCNJ8, KCNK2, KCNN2, KDM2B, KEAP1, KHDRBS1, KHDRBS3, KIAA1586, KIF14, KIF20A, KIF2C, KIF3A, KIRREL3, KITLG, KLF11, KLF12, KLF2, KLF6, KLHL21, KLHL36, KLHL8, KMT2D, KMT5A, KRT18, KRTAP1-5, L1CAM, L3HYPDH, LAMA1, LAMC1, LATS2, LCMT2, LDLR, LETM2, LFNG, LHFPL2, LHFPL6, LIMA1, LIMCH1, LIMK1, LIMK2, LIMS1, LIN54, LIN7A, LNPK, LRCH3, LRCH4, LRP3, LRPPRC, LRRC1, LRRC15, LRRC47, LRRC58, LRRK1, LRRN3, LSS, LTBP2, LUC7L2, LYPD6, LYPLA1, LZTS1, MACROD1, MAGEF1, MAGI2, MAML1, MANF, MAP1B, MAP1LC3B, MAP2K3, MAP3K5, MAP3K7CL, MAP4, MAP4K4, MAPKAP1, MARCKSL1, MAT2A, MATN2, MB21D2, MBNL2, MBTPS2, MCM10, MCM2, MCM3, MCM3AP, MCM4, MCM5, MCM6, MCM7, MCMBP, MCRIP1, MESD, METRN, MFSD1, MGAT5, MGST1, MICAL1, MICU3, MID1, MKNK1, MKRN1, MLLT10, MLLT11, MMP1, MMP14, MMP16, MMP2, MMP3, MMS22L, MOB3A, MON1B, MORC4, MOSPD2, MOV10, MRI1, MRPL19, MRPL3, MRPS16, MRS2, MSH2, MSH6, MSI2, MTAP, MTCL2, MTDH, MTMR14, MVB12B, MVD, MVK, MXD3, MYBL1, MYCBP2, MYEF2, MYO19, MYO1B, MYO1E, MYOF, NABP1, NACC2, NADSYN1, NAE1, NAF1, NAP1L1, NASP, NAT10, NAT14, NAV1, NAV2, NAV3, NBN, NBPF15, NCAPD2, NCBP2AS2, NCDN, NDE1, NDFIP1, NDUFAF4, NDUFAF6, NDUFB6, NECAB3, NECTIN3, NEDD1, NEDD4, NEK2, NEK7, NES, NET1, NEURL1B, NEXN, NFE2L3, NFIL3, NFKB1, NFX1, NIPA1, NIPSNAP3A, NKIRAS1, NLGN1, NOC3L, NOL6, NOL8, NOLC1, NOTCH1, NOTCH2, NPAS2, NPAT, NPC2, NR1D1, NR1D2, NR2F1, NR3C1, NRF1, NRG1, NRP2, NSDHL, NSMAF, NSMCE3, NT5DC2, NUCB2, NUCLEOLIN, NUDT16L1, NUDT18, NUF2, NUP153, NXF1, NXPH3, OAS3, ODF2, OLFML2B, OLR1, OPHN1, OPTN, ORC1, OSBPL10, OSBPL6, OXSR1, OXTR, PABPC4, PAK1IP1, PALS1, PALS2, PANX1, PAPSS2, PAQR4, PAQR7, PARP1, PARP4, PASK, PATL1, PAWR, PAXIP1, PC, PCBP2, PCF11, PCGF3, PCID2, PCNA, PCNT, PCYT2, PDE1C, PDGFC, PDIA4, PDIA6, PDLIM1, PDZD8, PEPD, PER1, PER2, PER3, PEX5, PFKM, PFN2, PGLS, PHC2, PHF1, PHF14, PHF19, PHLDB2, PHYH, PID1, PIF1, PIGW, PILRB, PIM1, PIP5K1A, PITPNB, PKD1, PLEKHM2, PLIN2, PLIN3, PLK1, PLOD2, PLXNA2, PM20D2, PMAIP1, PNISR, PNPLA6, PNRC2, POLD1, POLD3, POLE2, POLR3G, POLR3H, POLRMT, POMK, PPAT, PPFIA1, PPIG, PPP1R12B, PPP1R12C, PPP1R35, PPP1R3B, PPP2R2B, PPP2R5C, PPP2R5D, PPP3CA, PRC1, PRDM15, PRDM8, PRDX6, PRIM1, PRIM2, PRKAA1, PRKCA, PRKCSH, PRKG1, PRMT6, PRPF38B, PRPF40A, PRPS2, PRRT2, PRRX1, PSMA5, PSME1, PSME2, PSME4, PSRC1, PSTPIP2, PTBP1, PTCH1, PTDSS1, PTGES2, PTGR3, PTP4A2, PTPN22, PTPRG, PTPRM, PTTG1, PTTG1IP, PUM3, PURB, PUS7, PWWP3A, PXDN, PYCR3, PYGB, PYGO1, QDPR, QKI, RAB10, RAB11A, RAB14, RAB23, RAB27A, RAB3GAP1, RAB3IL1, RAD1, RAD18, RAD21, RAD54L, RALBP1, RALGPS2, RANBP6, RAP1A, RAP1GAP2, RAPGEF1, RARA, RASA3, RASAL2, RBBP4, RBBP8, RBBP9, RBL1, RBM15B, RBM5, RBM6, RBMS1, RBMX, RCC1L, RCN2, RDH10, RDH11, REC8, REPIN1, RETREG2, REX1BD, REXO5, RFC1, RFC3, RFC4, RFLNB, RFX5, RFX8, RFXAP, RGS7, RHBDD1, RHBDF2, RIOK2, RIOX2, RITA1, RMDN3, RMI1, RMI2, RNF138, RNF149, RNF213, RNF216, RNF26, ROCK2, RPL10, RPP40, RPRD1A, RPS6KA6, RPTOR, RRP12, RRP15, RRP9, RSAD1, RTL6, RTN2, RTN3, SACK1G, SAFB2, SAMD1, SAMHD1, SAP30L, SARS1, SBF2, SCAMP2, SCAP, SCD, SCFD2, SCG5, SDC1, SDC4, SDCBP, SDHAF1, SEL1L3, SENP7, SEPTIN8, SERPINB7, SERTAD2, SESN2, SETD7, SETX, SF3B1, SFRP1, SFXN1, SGIP1, SGMS1, SGMS2, SH2B3, SH3BP5L, SH3GL1, SH3PXD2A, SHROOM1, SIMC1, SIN3A, SIPA1, SIRPA, SKIL, SKP2, SLBP, SLC16A1, SLC16A2, SLC16A4, SLC19A1, SLC22A4, SLC23A2, SLC25A12, SLC25A29, SLC25A38, SLC2A4RG, SLC30A1, SLC30A5, SLC38A11, SLC4A4, SLC4A8, SLC66A1, SLC6A8, SLC6A9, SLC9A7, SLC9D1, SLFN11, SLIT2, SMAD3, SMAP2, SMARCA1, SMARCC1, SMG1, SMIM10L1, SMNDC1, SNRNP200, SNRNP70, SNRPA, SNX27, SNX4, SNX6, SOX6, SPAG9, SPATS2, SPCS2, SPHKAP, SPIN4, SPOCK1, SPOP, SPR, SPTBN1, SRC, SRD5A1, SREBF2, SRGAP2, SRGN, SRP72, SRSF10, SSB, SSX2IP, ST3GAL2, STARD13, STARD4, STARD7, STARD8, STEAP2, STING1, STK17B, STK25, STX16, STXBP6, SUGP2, SUN1, SUPT6H, SURF6, SVIL, SVIP, SYNE2, TADA2B, TAF15, TAF8, TAFAZZIN, TARBP1, TASOR2, TBC1D1, TBC1D14, TBC1D9, TCEAL3, TCEAL7, TCEAL9, TCF12, TCF19, TEDC2, TEF, TENT2, TERF2IP, TEX2, TFB2M, TFDP1, TFE3, TFPI, TGFBI, TGFBRAP1, TGM2, TGS1, THAP4, THAP7, THNSL1, THOC2, THSD4, TIAL1, TIMM13, TIMM8A, TIMP1, TIPE1, TIPIN, TLE4, TLK2, TLN2, TM4SF1, TM9SF3, TMA16, TMBIM1, TMED5, TMEM123, TMEM132B, TMEM14B, TMEM168, TMEM181, TMEM200B, TMEM201, TMEM204, TMEM44, TMEM50B, TMT1A, TMUB2, TNFRSF10D, TNFRSF11B, TNFSF18, TNS1, TONSL, TOP2A, TOR3A, TP53, TPGS1, TPM4, TRA2A, TRAF3, TRAF7, TRAK2, TRIM22, TRIM32, TRIM5, TRIM59, TRIM65, TRMT9B, TROAP, TRPM4, TSEN15, TSEN2, TSEN54, TSNAX, TSPAN10, TSPAN13, TSPYL4, TTC19, TTI1, TTLL7, TUBGCP5, TULP3, TWNK, UBASH3B, UBE2B, UBL3, UBP1, UBR3, UBR4, UBXN4, UCK2, UGCG, UHRF1, UNC45A, UNG, URB1, URB2, URGCP, USP15, USP25, USP33, USP37, USP48, USP53, UTP20, UTP25, UTP4, UTRN, VAMP4, VAT1, VGLL3, VIRMA, VPS13A, WBP1L, WBP2, WDHD1, WDR3, WDR33, WDR74, WDR76, WIZ, WLS, WNT3, WSB1, WWC3, XRCC2, XXYLT1, YARS1, YBX3, YEATS4, YIPF5, YTHDC2, ZBED1, ZC3H14, ZDHHC14, ZDHHC7, ZFP36L2, ZFYVE16, ZKSCAN5, ZMYND19, ZNF215, ZNF260, ZNF324B, ZNF326, ZNF367, ZNF426, ZNF512B, ZNF672, ZNF726, ZNF75D, ZNF804A, ZNHIT2
Column: elife-88322-fig3-data1.xlsx-Input_Genes-Genes_rhythmic_in_young_and_old_weighted_BIC_0_75

Genes (1392): AAMP, ABCA1, ABCB6, ABHD10, ABHD12, ABHD13, ACAD11, ACAP2, ACP1, ACP5, ACVR1, ACVR1B, ADAM12, ADAM15, ADAMTS6, ADGRE5, ADGRF4, ADGRL4, ADIRF, AGFG1, AGPS, AHR, AKAP11, AKAP12, AKAP5, AKAP8L, AKR1A1, AKR1B1, AKT3, ALG10B, ALKBH7, ALKBH8, AMH, AMOTL1, AMPD3, ANAPC13, ANGPTL4, ANKRD11, ANKRD17, ANKRD46, ANXA1, AOX1, AP1M1, AP1S1, AP5B1, APBA2, APH1B, APLP2, APOD, APOE, APOL2, APP, AR, ARCN1, ARFGEF2, ARGLU1, ARHGAP32, ARHGAP5, ARHGEF39, ARID2, ARID5B, ARL14EP, ARL4A, ARL5B, ARMCX4, ARMCX5, ARPC1A, ASAH1, ASTE1, ASTN2, ASXL2, ATAD1, ATAT1, ATG4B, ATG5, ATG7, ATG9A, ATN1, ATOSB, ATP5F1A, ATP5F1E, ATP5MJ, ATP5MK, ATP5PD, ATP5PF, ATP6AP1, ATP6AP2, ATP6V0A2, ATP6V0E2, ATP9B, ATRN, ATXN2L, ATXN7, AURKB, B2M, B3GNT9, BACH1, BAD, BAG4, BAIAP2, BARD1, BBLN, BCL10, BET1L, BFAR, BICC1, BIN3, BLOC1S3, BMP1, BMPR1A, BRAT1, BRCA2, BRD2, BRD4, BRMS1, BSDC1, BTBD7, BUB3, BUD31, BZW2, C11orf58, C18orf54, C1QTNF12, C21orf58, C21orf91, C2CD5, C3orf52, C4orf46, C5, C8orf48, CA12, CACFD1, CACTIN, CAMK1D, CAMK4, CAMKK2, CANT1, CAPN1, CAPNS1, CAPZA1, CAPZA2, CASD1, CASP4, CASP6, CASP7, CASP8, CASZ1, CBL, CBR3, CBX5, CBX8, CCAR2, CCDC126, CCDC15, CCDC171, CCDC50, CCDC6, CCDC78, CCDC82, CCDC85C, CCNA2, CCP110, CD2AP, CD2BP2, CD55, CDC42BPB, CDC42SE2, CDC50A, CDCA2, CDCA5, CDH2, CDK11A, CDK14, CDK16, CDK5RAP3, CDK6, CDKN2A, CDKN2C, CEBPZOS, CELF1, CENATAC, CENPC, CENPI, CENPL, CENPT, CENPU, CEP152, CEP290, CEP295, CEP57, CEP89, CERCAM, CES4A, CFLAR, CHD4, CHD9, CHEK2, CHFR, CHID1, CHMP2B, CHMP4B, CHMP6, CHMP7, CHPF, CHRAC1, CHST12, CIB1, CKAP2L, CKS1B, CLDN12, CLDND1, CLEC11A, CLEC16A, CLIP2, CLK2, CMKLR2, CNEP1R1, CNIH1, CNOT3, CNOT7, CNOT9, COA1, COASY, COL15A1, COL16A1, COL18A1, COL6A1, COL6A2, COMMD8, COPS2, COPS9, CORO2B, COX6B1, COX6C, COX7A2, COXFA4, CPD, CPEB1, CREB1, CREB3L1, CRTC2, CS, CSNK1G2, CSNK1G3, CSNK2B, CST3, CSTF1, CTCF, CTDNEP1, CTDSPL2, CTIF, CTNNB1, CTSA, CTSF, CTSK, CTSZ, CTXN1, CUL5, CXXC5, CYBA, DAB2, DALRD3, DAP, DAPK2, DAXX, DAZAP1, DBF4, DBN1, DCLRE1A, DCP1A, DCTN2, DCTN6, DCUN1D1, DCUN1D4, DDAH1, DDB1, DDHD1, DDX39B, DDX50, DDX52, DEDD, DEDD2, DEK, DENND1A, DENND6A, DEPDC1B, DGCR2, DGCR6, DGCR6L, DGCR8, DGKQ, DHPS, DHRS11, DIAPH3, DIPK1A, DISC1, DKK3, DLGAP4, DMAC2, DMWD, DNAAF10, DNAJB12, DNAJB14, DNAJC10, DNAL1, DNMT3B, DNPH1, DOCK5, DOP1A, DPAGT1, DPY19L1, DPYSL3, DUSP18, DVL1, DVL2, DYNC1H1, DYNC2H1, DYNLT3, E2F4, EBF3, ECSIT, EDC4, EDEM3, EEF1A1, EEF1D, EEF1E1, EFCAB7, EFNA4, EFNA5, EGFL7, EGFL8, EHBP1, EHBP1L1, EHD1, EHD2, EHD4, EHMT2, EIF2AK1, EIF2AK2, EIF3F, EIF4A1, EIF5, EIF6, ELK4, ELL, ELOVL6, EMC10, EME2, EMILIN1, EML3, ENKD1, ENO2, ENTPD7, ENTREP3, EP300, EPHA5, EPM2AIP1, EPS8, ERBIN, ERGIC1, ERGIC2, ERN1, ERO1A, ESPL1, ETAA1, ETV3, ETV6, EVA1B, EVI2A, F2RL2, FAF2, FAHD2A, FAM174A, FAM177A1, FAM199X, FAM220A, FAM222B, FAM229A, FAM3A, FAM53B, FAM76A, FAM76B, FANCL, FAP, FAT2, FAU, FBLN5, FBN1, FBRS, FBXL15, FBXL19, FBXL20, FBXL4, FBXO21, FBXO31, FBXO33, FBXO4, FBXO45, FBXO48, FBXW5, FCGRT, FCHSD2, FEM1B, FEZ2, FGF1, FHOD3, FKBP10, FKBP8, FKTN, FLOT1, FLYWCH1, FMR1, FNBP4, FNIP2, FOXE1, FOXM1, FOXN2, FOXO3B, FOXP1, FPGS, FRMD8, FRRS1, FRS2, FUOM, FURIN, FZD6, G3BP2, GABBR1, GABPB1, GABRE, GALC, GALK1, GALNT11, GATAD2B, GBA2, GBP1, GCFC2, GCNT1, GCNT2, GID4, GIGYF2, GIPC1, GLIPR2, GLRB, GLRX2, GLTP, GNB2, GNB4, GNG12, GNPDA1, GNPDA2, GNPTG, GOPC, GPANK1, GPC1, GPR137, GPR4, GPRASP2, GRAMD4, GREM1, GRIN2C, GSPT2, GSTP1, GTF2A1, GTF2A2, GTF2F1, GTF3C2, H2BC12, H2BC5, H3-7, HACL1, HACL2, HAUS3, HAUS6, HCN2, HCN3, HDAC1, HDGF, HEATR5B, HECTD1, HERPUD2, HEXA, HHAT, HIP1, HIVEP2, HJURP, HLA-A, HMG20B, HMGXB4, HMMR, HNRNPA1L3, HOMER3, HOXA7, HOXC11, HPS3, HSBP1, HSD17B12, HSF1, HSPA1A, HTRA1, HUWE1, HYLS1, IARS1, IBA57, IBTK, IFI16, IFIT3, IFNAR1, IFNGR1, IFT122, IFT46, IKZF2, IL17RE, IMMT, IMPACT, INCENP, INF2, INPP5E, INSR, INTS12, INTS6, INTS9, INVS, IPMK, IRAK1BP1, IRF2BPL, IRF9, ISCA2, ISL2, ITCH, ITFG1, ITGAV, ITGB1, ITM2C, ITPKC, ITPR1, JAGN1, JMJD6, JMJD7-PLA2G4B, JOSD2, KANK2, KBTBD6, KBTBD7, KCTD11, KCTD12, KCTD15, KCTD3, KCTD9, KDM1A, KIAA0825, KIAA0930, KIAA1143, KIAA1614, KIF11, KIF15, KIF18B, KIF21A, KIF22, KIF23, KIF2A, KIF3C, KIFC1, KLHL18, KLHL5, KLHL9, KMT2B, L3MBTL3, LAMP1, LAMTOR4, LARP1B, LEMD3, LENG9, LGMN, LGR4, LIN7C, LIPE, LIX1L, LMAN2, LMAN2L, LMO4, LNP1, LNPEP, LONP2, LOXL2, LOXL3, LPGAT1, LPP, LRP4, LRP5, LRP6, LRPAP1, LRRC34, LRRC8B, LRRCC1, LRRFIP2, LSM12, LSM3, LSR, LTB4R, LTB4R2, LTN1, LUC7L3, LY6K, LYST, M6PR, MAF1, MAGEE1, MAMDC4, MAN1A1, MAN1A2, MAN1B1, MAN2B1, MAP2K2, MAP3K11, MAP3K2, MAP4K2, MAP4K5, MAP9, MAPK1IP1L, MAPK8, MAPKAPK2, MARCHF7, MASTL, MAT2B, MATCAP1, MAZ, MBD3, MBD6, MBLAC2, MBNL3, MBOAT1, MDM2, MDM4, MEAF6, MED15, MED19, MED25, MED4, MED8, MED9, MEGF6, MEGF8, MEGF9, MELK, METAP1, METTL16, METTL17, METTL21A, METTL22, MFAP4, MFGE8, MGAT1, MGAT2, MIB1, MICB, MICOS13, MICU1, MIEN1, MIER3, MIGA1, MIPOL1, MKI67, MLF1, MMD, MMP11, MMP17, MNS1, MOAP1, MOB1B, MOGS, MPHOSPH8, MPLKIP, MPP2, MPP7, MPRIP, MPZL1, MRAS, MRC2, MRM3, MRPL18, MRPL34, MRPL42, MRPL44, MRPL49, MRPS10, MRPS18C, MSH3, MSH5, MTCL1, MTFR1L, MTFR2, MTREX, MTX3, MUS81, MYADM, MYL12B, MYO1C, MYPN, MZT2A, MZT2B, N4BP2, NAA16, NAA25, NAB1, NADK2, NAGLU, NAPEPLD, NAPG, NBPF26, NBPF9, NCAPG, NCAPH, NCKAP1, NCOR1, NCR3LG1, NDEL1, NDUFA11, NDUFA5, NDUFA6, NECTIN2, NEIL3, NEK1, NELFB, NEMF, NEMP1, NEO1, NFATC2IP, NFS1, NFXL1, NFYC, NHERF2, NHLRC2, NHLRC3, NIBAN2, NKTR, NMNAT1, NMT2, NOL12, NOMO1, NOTCH2NLC, NOX4, NPHP3, NPRL2, NPRL3, NPTXR, NRAS, NRBP1, NREP, NRL, NRXN3, NSD2, NSD3, NSF, NT5C3A, NT5DC1, NT5DC3, NTNG1, NUAK1, NUFIP2, NXT2, OAZ1, OAZ2, OGFOD3, OIP5, ORAI2, ORC3, ORMDL3, OS9, OSBPL3, OSGEP, OTUB1, OTUD7B, P3H3, P4HB, PABPC4L, PACS1, PAF1, PAK4, PAQR5, PATZ1, PBX4, PCDHGC3, PCLAF, PCNX4, PCOLCE, PDCL, PDLIM5, PDP1, PDP2, PEX1, PEX26, PEX7, PFKL, PGAP6, PGBD1, PHACTR2, PHACTR4, PHC3, PHETA2, PHF10, PHF2, PHF20, PHF20L1, PHF23, PHKA2, PHKB, PHKG2, PHLDA1, PIAS3, PIBF1, PIGBOS1, PIH1D1, PIM2, PIP4K2C, PKN1, PKN2, PLAGL1, PLAT, PLCB1, PLD3, PLK4, PLOD1, PLOD3, PLPP4, PLXNA1, PLXNA3, PML, PMM1, POC1B, POC5, PODNL1, POGLUT3, POLB, POLG, POLH, POLK, POLR2K, POM121, POT1, PPP1R10, PPP1R13B, PPP1R3C, PPP1R3D, PPP2R3B, PPP2R3C, PPP4C, PPP4R2, PPP4R3B, PPWD1, PQBP1, PRDX5, PRKAA2, PRKD1, PROSER3, PRPF18, PRPF3, PRPF39, PRRC1, PRSS53, PSG5, PSIP1, PSMB7, PSMD13, PSMD5, PSME3IP1, PSMG2, PTAR1, PTCD2, PTCD3, PTEN, PTGS1, PTOV1, PURA, PUS3, PUS7L, PWWP2B, QTGAL, R3HDM2, R3HDM4, RAB11FIP2, RAB11FIP3, RAB1B, RAB30, RAB3GAP2, RAB43, RAB6C, RABAC1, RABEP2, RAC3, RACK1, RAD51D, RAD54B, RAF1, RALGAPA1, RANGAP1, RAP1GDS1, RAP2A, RAP2C, RASA1, RASA2, RBAK, RBIS, RBM25, RBM26, RBM27, RBM3, RBM39, RBMS2, RBPJ, RC3H2, RCN3, RCOR1, RDX, RECQL, REEP3, REEP4, RELA, RELCH, RELL1, RER1, RESF1, REST, REXO4, RFFL, RGL1, RGS3, RGS4, RHBDD3, RHEBL1, RHNO1, RHOBTB2, RHOT1, RHOT2, RIC1, RICTOR, RIF1, RIMS1, RIN2, RLIG1, RLIM, RNF10, RNF103, RNF115, RNF135, RNF145, RNF2, RNF207, RNF227, RO60, ROCK1, RPAP2, RPE, RPL11, RPL18, RPL19, RPL22, RPL23, RPL28, RPL30, RPL35A, RPL36AL, RPL37A, RPL39, RPL7, RPL9, RPS11, RPS13, RPS15A, RPS19, RPS19BP1, RPS20, RPS21, RPS23, RPS24, RPS25, RPS27A, RPS29, RPS9, RPSA, RRAGA, RRAS, RSBN1L, RSKR, RSPRY1, RTF1, RTL10, RTTN, RUBCN, RUFY1, RUNX1, S100PBP, SAMD9L, SAP130, SAP30BP, SBF1, SBSN, SCAF11, SCAMP1, SCAND1, SCAPER, SCOC, SCRN2, SCUBE3, SCYL1, SDF2, SDF4, SDSL, SEC14L1, SEC24B, SEC61B, SEC61G, SEC62, SECISBP2L, SELENOF, SELENOW, SEM1, SEMA3C, SEMA4C, SEMA5A, SENP6, SERF2, SESTD1, SETD6, SEZ6L2, SF3B6, SFI1, SFPQ, SGO1, SGTB, SH2D4A, SH3D19, SH3RF3, SIAH1, SIKE1, SIRT7, SKA1, SKA2, SKP1, SLC16A9, SLC17A9, SLC25A24, SLC25A37, SLC25A40, SLC25A6, SLC2A13, SLC30A7, SLC33A1, SLC35A3, SLC35A5, SLC35B4, SLC35C1, SLC35D4, SLC38A10, SLC38A12, SLC38A9, SLC39A7, SLC43A3, SLC6A17, SLC7A5, SLC7A6OS, SLF2, SLIRP, SLK, SMAD5, SMAD9, SMARCAD1, SMARCAL1, SMARCB1, SMARCD1, SMC3, SMC6, SMIM19, SMTN, SNRNP48, SNRPE, SNRPG, SNW1, SNX11, SNX13, SNX21, SOD3, SORBS3, SOX9, SP1, SP110, SP2, SP3, SPATA13, SPC24, SPCS3, SPEG, SPG7, SPIN1, SPIRE2, SPOPL, SPPL2A, SQSTM1, SRA1, SRD5A3, SREK1, SRGAP2C, SRRM1, SRSF11, SRSF2, SRSF8, SSH2, SSR2, SSR4, SSU72, STARD3, STAU2, STIL, STK10, STK11, STK24, STMP1, STRN3, STX1B, STX2, STX8, STXBP4, STYX, SUB1, SUDS3, SUMF1, SUMO3, SUN2, SUPT7L, SVBP, SWAP70, SYAP1, SYNCRIP, SZRD1, TAB2, TACC1, TACC3, TAF11, TAF9B, TAOK1, TASOR, TBC1D15, TBC1D16, TBC1D19, TBC1D22B, TBC1D4, TBL1X, TCEA1, TCEAL1, TCF4, TCIM, TCTN3, TDP2, TENT4A, TENT4B, TENT5A, TEPSIN, TESMIN, TET3, TEX264, TFAP2A, TFAP2C, TFAP4, TGIF1, TGM1, THAP11, THAP5, THBS1, THUMPD3, TICRR, TIGD5, TINF2, TIRAP, TJP1, TKT, TLE5, TMBIM6, TMED4, TMEM120A, TMEM120B, TMEM129, TMEM131, TMEM131L, TMEM132A, TMEM161B, TMEM167A, TMEM18, TMEM258, TMEM260, TMEM268, TMEM35B, TMEM50A, TMEM51, TMEM63A, TMEM97, TMOD2, TMOD3, TMSB10, TMTC3, TMX1, TNFAIP1, TNFRSF10B, TNFRSF13C, TNIP2, TNPO3, TNRC18, TNRC6B, TOGARAM1, TOLLIP, TOM1, TPGS2, TPM2, TPRA1, TRAF5, TRAK1, TRAPPC11, TRERF1, TRIM33, TRIM35, TRIM37, TRIOBP, TRIP6, TRIR, TRPC4, TRPV1, TSPO, TSSC4, TTC21B, TTC39B, TTC8, TTC9C, TTPAL, TULP4, TWF1, TWF2, TXN, TXNDC16, TXNDC17, TXNIP, TYW2, UBAC2, UBALD2, UBB, UBC, UBE2D1, UBE2R2, UBE2S, UBE2W, UBE3A, UBE4A, UBL5, UBQLN2, UBR1, UBTF, UCKL1, UCP2, UFL1, UFM1, UGGT2, ULBP1, UNC50, UPF3A, URI1, USF1, USF2, USP22, USP24, USP39, USP45, USP47, USP51, VAMP1, VCPKMT, VDR, VEGFB, VIM, VPS18, VPS41, VPS45, VPS50, VSIG10, WASHC1, WDCP, WDFY2, WDR55, WDR75, WDR81, WEE1, WNK1, WNK4, WNT10B, WNT5A, WRN, WWTR1, XAF1, XDH, XIAP, XRN1, XYLT2, YAP1, YIF1B, YIPF2, YJEFN3, YJU2B, YKT6, YME1L1, YTHDC1, YWHAB, YWHAE, YWHAH, YWHAZ, YY1AP1, ZBED5, ZBTB17, ZBTB21, ZBTB24, ZBTB35, ZC3H12A, ZC3HC1, ZCCHC10, ZDHHC13, ZDHHC20, ZDHHC21, ZDHHC23, ZDHHC24, ZFAND2B, ZFP30, ZFP62, ZFP91, ZFTA, ZFY, ZFYVE19, ZFYVE9, ZHX1, ZKSCAN2, ZMAT5, ZMYM6, ZMYND11, ZNF12, ZNF141, ZNF148, ZNF175, ZNF180, ZNF217, ZNF248, ZNF280C, ZNF280D, ZNF281, ZNF282, ZNF292, ZNF302, ZNF318, ZNF320, ZNF335, ZNF33B, ZNF354C, ZNF420, ZNF441, ZNF445, ZNF469, ZNF496, ZNF513, ZNF518A, ZNF519, ZNF524, ZNF525, ZNF527, ZNF566, ZNF583, ZNF594, ZNF605, ZNF622, ZNF638, ZNF639, ZNF644, ZNF658, ZNF678, ZNF684, ZNF687, ZNF689, ZNF692, ZNF696, ZNF7, ZNF706, ZNF730, ZNF746, ZNF768, ZNF780B, ZNF782, ZNF784, ZNF84, ZSCAN12, ZYG11B
Column: elife-88322-fig3-data1.xlsx-Input_Genes-Genes_rhythmic_in_young_but_not_in_old_weighted_BIC_0_75

Paper: PMC11530234 (part 1 of 2)
